Paper: PMC6435017
Source: Rummagene, which extracts columns of genes from supplementary tables. Genes are given as human symbols even where the study used another organism, and not in the table's order.

Column: 16_68.nxml--Family
Caption: is divided into seven sub-families, named ABCA, ABCB, ABCC, ABCD, ABCE, ABCF, and ABCG (**Table 1**)  All known human ABC transportersABCA1ENSG00000107331ENSG00000167972ENSG00000198691ENSG00000154265ENSG00000154262ENSG00000064687ENSG00000141338ENSG00000154258ENSG00000154263ENSG00000144452ENSG00000179869ABCB1ENSG00000168394ENSG00000204267ENSG00000005471ENSG00000004846ENSG00000115657ENSG00000131269ENSG00000197150ENSG00000150967ENSG00000135776ENSG00000073734ABCC1ENSG00000023839ENSG00000108846ENSG00000125257ENSG00000114770ENSG00000091262ENSG00000001626ENSG00000006071ENSG00000069431ENSG00000124574ENSG00000121270ENSG00000140798ABCD1ENSG00000173208ENSG00000117528ENSG00000119688ABCE1ABCF1ENSG00000033050ENSG00000161204ABCG1ENSG00000118777ENSG00000172350ENSG00000138075ENSG00000143921
Genes (42): ABCA10 ABCA12 ABCA13 ABCA2 ABCA3 ABCA4 ABCA5 ABCA6 ABCA7 ABCA8 ABCA9 ABCB10 ABCB11 ABCB4 ABCB5 ABCB6 ABCB7 ABCB8 ABCB9 ABCC1 ABCC10 ABCC11 ABCC12 ABCC2 ABCC3 ABCC4 ABCC5 ABCC6 ABCC8 ABCC9 ABCD2 ABCD3 ABCD4 ABCF2 ABCF3 ABCG2 ABCG4 ABCG5 ABCG8 CFTR TAP1 TAP2

Column: 16_68.nxml--Name
Genes (48): ABCA1 ABCA10 ABCA12 ABCA13 ABCA2 ABCA3 ABCA4 ABCA5 ABCA6 ABCA7 ABCA8 ABCA9 ABCB1 ABCB10 ABCB11 ABCB4 ABCB5 ABCB6 ABCB7 ABCB8 ABCB9 ABCC1 ABCC10 ABCC11 ABCC12 ABCC2 ABCC3 ABCC4 ABCC5 ABCC6 ABCC8 ABCC9 ABCD1 ABCD2 ABCD3 ABCD4 ABCE1 ABCF1 ABCF2 ABCF3 ABCG1 ABCG2 ABCG4 ABCG5 ABCG8 CFTR TAP1 TAP2
